Gene lists read by software from the paper's tables and supplementary files (Rummagene). Names were converted to human gene symbols, whatever the organism studied; row order is not kept.

Genes (67): PLIN2, CNKSR1, GCK, CORO1A, HSP90AA1, HLA-DRB1, SERPINA3, TNFRSF12A, IGFBP5, LGALS4, CCL4, HLA-DQA1, DUSP6, GCHFR, NDUFB4, CDH16, HSPA1A, SLC25A22, HLA-DQB1, EIF4EBP1, MMP13, NPC1, HSPD1, HMOX1, CD74, C3, FYCO1, CCL2, NPPB, ABAT, GSTM1, GSTM2, RASL11B, CCL3L3, HSPH1, PTGDS, ARC, RSAD2, MGST3, DUSP18, IFNB1, SLC44A2, MPV17, SYNPO2L, C4A, NRN1, SLCO2B1, RAPH1, UCP2, MRC1, DNAJB1, ABRA, B2M, EHD4, ANGPTL4, MYBPC3, HES1, ZFAND2A, UCP3, NME3, FRMD5, SERPINH1, LAPTM5, LYVE1, IL1B, CLU, RBMX
Column: pone.0072278.s002.docx-0-Symbol
Caption: **Table S2**  Effects of SLP on post-ischemic gene expression. (DOCX)  Click here for additional data file

Genes (87): C1QB, ME1, COMP, NPC1, FOSL2, MPV17, UCP3, PLK3, ADAMTS4, EGR3, HERPUD1, CH25H, RCAN1, MYBPC3, PLIN4, CTSC, NME3, CD74, RAB8B, HLA-DQA1, CCL4, EGR2, CD86, AOX1, DAB2, C3, CCL3L3, BCL2A1, HMGCS2, CLEC6A, IFITM1, PF4, CXCL2, MMP13, YBX3, GSTA3, IFI16, FCER1G, SERPINA3, CD72, CFP, FBP2, EGR1, LAPTM5, SLC40A1, ABRA, STC1, CCN1, MYOM2, CXCL3, SAA1, TACC2, HLA-DRB1, CORO1A, CCL2, TFRC, SELE, ADGRE1, IL1A, PTGDS, DNAJB1, IFI27L2, MRC1, CPT2, HMOX1, GADD45G, DES, PPP1R15A, RSAD2, NPPB, TNF, SLAMF9, AKAP12, IL1B, LYVE1, ANGPTL4, SELP, NFKBID, SOCS3, HLA-DQB1, CXCL6, ACTB, DUSP1, SELPLG, CCL13, CD83, LGALS4
Column: pone.0072278.s001.docx-0-Symbol
Caption: **Table S1**  Genes significantly modified during SLP induction in normoxic myocardium. (DOCX)  Click here for additional data file

Paper: PMC3749099
